Paper: PMC6416947
Source: Rummagene, which extracts columns of genes from supplementary tables. Genes are given as human symbols even where the study used another organism, and not in the table's order.

Column: 13046_2019_Article_1105.nxml--GENE
Caption: PCR Premix (Takara, Japan), according to the manufacturer’s instructions. qRT-PCR primers as Supplementary Material **1**  The characteristics of the primers used for real-time PCRBMI-1Reverse PrimerABCG2NANOGSOX2OCT4ALGR5KLF12TCF4CCND1MYCTWIST1CD44MMP7ControlUCACAACCUCCUAGAAAGAGUAGAinhibitormiR-137 mimic
Genes (11): ABCG2, CCND1, CD44, KLF12, LGR5, MMP7, MYC, NANOG, SOX2, TCF4, TWIST1
